Paper: PMC12679798 (part 2 of 2)
Source: Rummagene, which extracts columns of genes from supplementary tables. Genes are given as human symbols even where the study used another organism, and not in the table's order.

Column: 40035_2025_519_MOESM2_ESM.xlsx-Supplementary_Table_3-Unnamed_16
Genes (468): CNP, RPL12, PFKM, SYN1, RPL13A, CANX, RAP1GDS1, AP2B1, ARHGDIA, HSPA4, YWHAH, RAB5A, CTSD, ENO1, HPCAL1, AHCYL1, HSPH1, CD81, LANCL1, XRCC6, GLG1, PRKAR2B, SCAMP5, STOM, TUBB, OLA1, ANXA5, TMED10, SCRN1, ACTN1, GFAP, YWHAG, A2M, SCARB2, TPPP, RAB18, HSP90B1, TF, RPS9, SLC25A6, GNAS, ALDH7A1, PLCB1, EZR, PRPS1, RAB3A, GPI, GANAB, HSP90AA1, MYO5A, C3, HSPD1, SLC25A4, CAPNS1, ATP2A2, PRDX1, CLU, RAB6B, GSTM5, CYB5B, PAICS, MDH1, TPP2, SPTBN1, AKR1B1, SOD1, CKMT1A, GNAI3, CCT3, VIM, MAPK1, EIF4A2, KPNB1, UBA1, EEF1G, UCHL1, CNTFR, NPTN, CP, GJA1, ATP6V1E1, AP2M1, LDHB, ATP1A1, S100A6, PRDX6, CYB5R3, PDCD6IP, CEND1, CORO1A, PSMB5, CTNNA2, PSMB2, HSD17B12, ITGB1, BCAP31, PGRMC1, CKB, RPL8, PSMA7, CLIC4, PPP2R1A, SYP, FHL1, IDH2, FSCN1, EEF1A2, NCS1, HSPA5, ALDOC, PRRT2, ACO2, CCT8, ALDOA, RAB7A, SYNGR1, HSPA1B, CADM2, VCL, GNA11, PRXL2A, PSMA3, ARPC1A, RPLP2, HDHD2, RPL7A, RPL4, PRAF2, SLC1A2, SYNGR3, AK1, RALA, H4C1, GLIPR2, SYT7, H2AC20, ANXA4, NDUFV1, ABAT, S100A16, DPYSL3, ATP6V1A, RNH1, HADHA, STXBP1, ATP6V1C1, HSPA8, KBTBD11, ATP1B3, ACTN4, GSTM3, YWHAQ, CRYM, RPL15, CNTN1, ANXA2, DYNC1H1, ARPC2, HSPA12A, SLC4A4, PLP1, FBXO2, RPL27, RTN1, SYN2, ANXA1, SYNJ1, VAMP2, TPM3, HEPACAM, GNG3, ARF1, PSMB3, ACTR2, DSP, GNAQ, CBR1, RPL3, PPP3R1, SKP1, RPL10, DNM1, RAB21, TUBB2A, RPL6, PRKCB, RAP1A, HADHB, GNG2, RPS8, CAPZB, COXFA4, PPP1CB, KPLCE, PLD3, GNG5, VAT1, C4B, TUBB4B, RHOA, CRMP1, L1CAM, NFASC, RPL18, MARCKS, NCAN, WDR1, VDAC2, TKT, CS, SRI, BASP1, RDX, YWHAZ, TECR, PSMA5, PGD, ALDH9A1, GOT2, ADH5, ANXA6, MYH9, RAC1, VDAC3, ATP6V1D, GPM6A, GAP43, PGM1, VPS35, PIP4K2A, PPIB, MAOA, PLPP3, DPYSL2, CAP1, PEA15, ATP2B1, TUBA1B, ANO6, PSMA4, RPLP0, LDHA, NAPB, RAB1B, ALCAM, GSTP1, ATP8A1, ATP2B3, RTN4, PYGB, UBB, UGP2, MYH10, NCAM1, PRKCSH, ADD3, EPB41L3, GNAI1, G6PD, CAPN1, VDAC1, CCT7, PYGM, DNAJC6, FXYD6, NDRG2, CISD1, ME1, CFL1, RPL30, ATP6V0D1, STX1A, ATP6V1B2, AHNAK, GNAI2, GDI2, SLC2A1, LGALS1, SV2B, PGK1, MYL6, LY6H, NCAM2, RAP1B, VCP, ADD1, SV2A, STX1B, ATP1B1, CNDP2, WARS1, AP2A1, IGSF8, PEBP1, GDI1, PLEC, EEF2, NCDN, RAB35, PRKACB, NAPA, NID1, APOE, NNT, DCTN1, ATP5PB, HBA1, GNA13, ATP6V1G2, ALDH1L1, MYL12A, FLOT1, PRDX2, RAN, CD200, MAT2A, DNAJC5, ANK2, RPL10A, MAOB, RAB2A, ATP1A2, HRAS, SH3GL2, RHOB, RPS3, TSN, PSMA6, PKM, FLNA, ALDH1A1, PRNP, P4HB, GOT1, NPEPPS, LANCL2, CADM3, PEPD, MPZL1, MBP, ATP6V1H, CA2, PPP3CA, HBB, EPB41L1, PARK7, ACTR3, SLC3A2, YWHAB, ACTR1B, PTPA, MYO1C, VAPA, TLN1, PSMB1, CLTA, FDPS, MAP1B, UQCRC2, SLC1A3, RAB11B, CALR, AKR1C1, PSMB4, RPN1, RPL9, ATP1A3, CPNE3, BLMH, SYT1, RPL36, MARCKSL1, HSPB1, PPP2CA, ACSL6, QDPR, THY1, DPP7, SNAP25, RTN3, RAB1A, PDIA3, PFN1, PABPC1, CACNA2D1, LSAMP, CYFIP2, CADM4, ALDH6A1, PIP4K2B, HK1, NTM, CLTC, AHCY, PDCD6, CDC42, RAB10, ENO2, GDA, NRCAM, GNB2, GNB1, MSN, PSAT1, ARL6IP1, ATP6V0A1, LAP3, MAPT, COX4I1, HPRT1, RPL13, PSMD2, PCYOX1, CRYAB, MDH2, DDAH1, KPRP, PDIA6, PGAM1, TUBA4A, ACTG1, RPL7, PPIA, SPTBN2, SCCPDH, NSF, RAB14, ASAH1, ATP5F1A, RPL18A, GPM6B, RAB5B, PSME1, AP2A2, HSP90AB1, TUBB4A, SFXN5, ALDH2, PHGDH, SDHA, DCD, SPTAN1, ARPC3, GAPDH, PFKL, MT-CO2, TPI1, ATP1B2, RAB5C, DHRS7, ST13, CAMK2A, JAM3, ACTC1, YWHAE, ATP5F1B, SNAP91, GLUL, FABP5, GNAO1, SIRT2, TUBB3, CD99L2, EHD1, CAND1, GLUD1, TALDO1, ATL1

Column: 40035_2025_519_MOESM2_ESM.xlsx-Supplementary_Table_3-Unnamed_17
Genes (709): SFXN5, GANAB, HSPA1B, PPP1CC, CORO1C, PPA1, PRKACB, XRCC6, NAPB, HSPA4L, RPL18A, SCCPDH, ACO2, HADHA, PACS1, RDX, HSPA6, PSMB5, PLCD1, SET, STOM, YWHAG, NDRG2, CD81, DPYSL2, IDH3A, PEA15, OLA1, GSTM3, PSMB6, SPTBN2, HSD17B4, PSMA5, SPTAN1, PRXL2A, RPL24, VIM, AP3B2, RPL4, ATP6V1B2, GPD2, RAB8B, NUTF2, COXFA4, NAPA, AARS1, H4C1, EIF4A2, NIPSNAP3A, ATP1A3, DNAJC6, CNTFR, CLIC4, RHEB, FSCN1, RUFY3, RDH11, WDR1, PDIA6, PRPS1, MAOB, PSMA1, CAPZB, IDH1, VPS29, FLOT1, TKT, VPS35, CLTC, MAP2, GPX4, PSME1, VAPA, RHOB, GPHN, PGRMC1, RPS9, EHD2, RAB35, PTPA, GNG2, LANCL1, PHB1, RPL13A, ACTN4, STRAP, LY6H, PA2G4, VTA1, SLC1A2, TSN, ALDOC, ANXA2, HSPA4, SFXN1, ITGB1, UBE2N, RBP1, L1CAM, CRMP1, HIBADH, PREP, NPTN, TPP2, AP2B1, SYN2, ARPC3, ACADVL, ATP6V1A, H2AC20, PRRT2, SNCA, CADPS, MAP2K1, SUCLA2, PPIB, GNAQ, MAPK1, PIP5K1C, EIF2S3, KIF5B, PDCD6, VAT1, ATP6V1H, TALDO1, ARL6IP1, PGM1, FH, ENO2, HSP90B1, ATP5F1C, IPO5, ARPC1A, HSP90AA1, PLD3, PSMB3, MGST3, APOE, RPL15, ALDH1A1, MTCH2, RAB7A, ARF4, IDH2, NCKAP1, CCT3, GPM6A, RPLP0, NTM, NNT, TPT1, ALDH2, SYT7, RPL23, RPS8, MAP1A, NCS1, RPLP2, ATP6V1C1, MYL6, YWHAE, ATP6V1D, ALCAM, PIP4K2B, RPL27, GNB1, RTN3, CCT4, ATP1B2, CISD1, HSPA8, MDH1, PLCB1, NRCAM, CEND1, RAB6A, ATP1B3, CD200, ATP5PB, CYRIB, ATL1, LDHA, GNA13, SOD1, RPS18, OTUB1, RAB5A, ERP44, RPS6, PRKAR2A, AMPH, GNAI3, HGS, MARCKS, SLC25A12, NDUFA9, OXCT1, ATP6V0D1, LAP3, SDHA, PHYHIPL, PPP5C, CYB5B, ATIC, MAPT, PDIA3, RTN1, MYH10, G6PD, LDHB, DDX39B, CYB5R3, CKAP4, CFL1, GNG5, AP2A2, CP, SLC25A1, FARSA, MBLAC2, SLC25A5, CPNE3, PNP, SSR4, PPP3CB, ACTR2, YWHAQ, SRI, PEBP1, PARK7, ME1, SIRT2, CLPTM1, BLMH, SLC12A5, HPCAL1, LINGO1, TBC1D24, CADM3, NCAN, PHGDH, NAP1L1, FHL1, PLXNA1, ARHGAP1, RNH1, TPM3, PRKAR2B, AP2S1, CKMT1A, SLC25A4, PGAM1, CNTN1, SV2B, MYO1C, PYGM, RPL10, CTSD, UBE2M, EPB41L3, MAPRE3, PPIA, FABP7, CCT7, DNM2, UGGT1, DAD1, CKB, SCARB2, IMMT, P4HB, UBA1, TUBB, EZR, PGD, CRYM, COX6C, ARHGDIA, CADM1, PSMB4, ATP1B1, ATP5PO, TUBA1B, HSPD1, CALR, ALDH5A1, RAB6B, CD99L2, ATP6V1G2, EEF1A2, RPL7A, FDPS, AP2M1, ACTN1, ANXA4, APEX1, PDHB, TAGLN, GLUL, CALB1, CAPZA2, TUBA4A, CSNK2A1, STT3A, LETM1, VARS1, PRDX3, RAP1A, ACSL6, DPYSL4, HPRT1, TUBB4A, DSTN, DNM1L, ABAT, NEFM, HSPA12A, PLPP3, MAOA, ACTC1, SNAP91, SLC3A2, MAP1B, CAP2, ARF1, AP2A1, HADHB, PSMB2, HSPH1, PLEC, DCD, OAT, PLP1, PRKCG, HAGH, MAP6, GDI2, GPI, QDPR, RPL30, PLXNC1, UGP2, NCAM2, MBP, DDAH2, GNAO1, UQCRC2, DCTN1, PCYOX1, GSTP1, UCHL1, SYNGR1, RALA, RAB21, PIP4K2A, NECTIN1, PPP1CB, RAB14, MSN, RAC1, SLC25A3, STX1A, NDUFS3, GAPDH, NCDN, RAP1B, CTNNB1, CAMK2B, PFN2, ATP1A1, WARS1, GPM6B, CA2, RUVBL1, PABPC1, RAB3A, HSPA9, CBR1, GLO1, CNDP2, STMN1, ACTR3, HSP90AB1, UBE2V2, MAT2A, ATP5MG, YWHAH, NEFL, ACOT7, EHD1, CAMKV, ACAT1, PGM2L1, RPS3, SLC4A4, MDH2, PTPN11, CAPNS1, HBA1, AKR7A2, PRKACA, CAPZA1, ALDH4A1, RPN1, NSF, A2M, RAB11B, GJA1, NDUFS1, KPLCE, NARS1, PAICS, VCL, NDUFB8, TF, MYH9, AHNAK, CYC1, FASN, CCT6A, BASP1, SYP, GNG3, COPS6, LGALS1, ATP2B3, RAP1GDS1, CANX, PSMD12, RPL13, CCT2, AHCYL1, CCT5, PAFAH1B2, COX4I1, ANXA5, FBXO2, RAB4A, BIN1, HSPA5, JAM3, RHOA, NDUFV1, EPB41L1, GDA, PSAT1, EEF1G, NCAM1, DYNLL2, DNM1, SNAP25, TUBB8, BCAP31, CACNA2D1, ANK2, ADD1, DDB1, GNAZ, AHCY, MPZL1, HDHD2, EEF2, RAB1B, PITPNA, MARCKSL1, HSD17B12, VAT1L, MYL12A, RPL18, PDCD6IP, MT-CO2, S100A6, ALDH1L1, SV2A, YWHAZ, FABP5, EHD3, CARS1, RAB18, PHB2, PDXK, DYNLL1, RAB5B, PEPD, CAP1, ISYNA1, KBTBD11, MTPN, ADD3, ATP2A2, SLC1A3, PRDX6, ATP5F1A, AKR1B1, VDAC3, PGK1, ALDH9A1, ACLY, SDHB, GLIPR2, ECHS1, GNAI1, GLS, AKR1C1, DPYSL5, CADM2, PSMA7, IGSF8, CDH2, KCTD12, LANCL2, HRAS, PPP3R1, RTN4, DHRS7, KRAS, ARPC2, ADD2, BLVRB, CAPN1, AKAP12, PYGB, GOT2, TCP1, KIAA0513, MLEC, PKM, PSMA6, TUBB2A, DDAH1, S100A16, NME1, CNTNAP2, GDAP1, NDUFB9, ST13, ANO6, CNP, SYN1, NPEPPS, SCAMP5, PLXNA4, KPRP, SACM1L, PALM, DSP, TRIM2, ALDH7A1, NDUFA10, SKP1, GNB5, DDOST, C3, H1-0, ATP8A1, CADM4, TECR, VCP, PRKCSH, UQCRC1, PPP3CA, THY1, RPL6, CYRIA, GLG1, YARS1, CTNNA2, KPNB1, ANXA1, ASAH1, OPA1, UBB, MYO5A, RAB23, RAB5C, SYNJ1, RAB2A, CDC42, TAGLN3, STX1B, CCT8, SLC25A11, PFKFB2, GDI1, TUBB4B, DPYSL3, PRDX2, ATP5F1B, PSMA4, PRDX4, DYNC1H1, TXNRD1, PAFAH1B1, PAFAH1B3, CORO1A, PRNP, KIF2A, RPN2, PFKM, PCBP1, HNRNPK, PFN1, KCNAB2, FXYD6, TPPP, GNB2, USP14, ATXN10, GNAI2, CAPN2, ACTG1, GNAS, SYNGR3, HK1, COPS3, HBB, RPL7, CAMK2A, RPS3A, HEPACAM, RPS5, C4B, VDAC2, SLC25A6, GSTM5, ATP2B1, PSMD2, SYT1, ARRB1, COPA, RAB3C, VAMP2, XPNPEP1, GAP43, ADH5, DNAJC5, PTMA, DCTN2, CLTA, HMGB1, ACTR1B, PPP2CA, SPTBN1, PHYHIP, VDAC1, YKT6, SCRN1, COPS4, EPB41L2, GAD2, PSMD6, YWHAB, ENO1, PFKL, FKBP4, ANXA6, ALDH6A1, CS, ANP32A, STXBP1, SLC2A1, PCMT1, RPL10A, GNA11, HSPB1, RAB1A, PPP2R1A, RAB10, PRAF2, TMED10, SLC25A22, CLU, CXADR, CRYAB, TPI1, SEC22B, GFAP, AP1B1, CAND1, SH3GL2, LSAMP, GOT1, PSMB1, PSMA3, PFKP, ATP6V0A1, PRKCB, FN3K, TPM1, ALDOA, ARL6IP5, RAN, NFASC, NRXN1, CYFIP2, FLNA, GLUD1, SFXN3, DPP7, ATP1A2, SNX1, TUBB3, GET3, ATP6V1E1, AK1, NQO1, PRDX1, TLN1, TXN

Column: 40035_2025_519_MOESM2_ESM.xlsx-Supplementary_Table_3-Unnamed_18
Genes (693): PSMA4, APEX1, SLC2A1, PCBP1, VCL, PSMD6, FLNA, ENO1, PPP2R1A, MT-CO2, HSPA5, ANXA4, TF, UQCRC1, GDA, YWHAB, OTUB1, FKBP4, MLEC, CCT5, RAP1GDS1, RPL30, RAB23, PYGB, DNM1, ARF4, RPL10A, GPX4, UQCRC2, G6PD, SYNGR3, RTN3, FSCN1, PSMA6, PSMD12, RPL8, SNX1, CRYM, COXFA4, NDUFV1, CALR, PRDX1, LDHA, PSMB3, ADD1, CADM3, PITPNA, RPL18, PLEC, PPP1CB, PAFAH1B2, HBB, SLC25A4, PKM, ADD3, GDI1, CYB5R3, RPL4, KIAA0513, ATP1A1, AP2B1, DDB1, DYNLL2, ATP6V1E1, SYN1, C3, HGS, NCAM2, SRI, OXCT1, ARPC2, SACM1L, SLC25A5, SKP1, MYH9, ATP5F1C, ADH5, CAND1, PAICS, KPRP, ACTR1B, GNAI3, GNAQ, NDUFA10, AKR1C1, EIF2S3, SYNGR1, NAPA, FABP5, TPP2, ECHS1, SV2A, MYL6, H2AC20, BIN1, NAPB, NARS1, ANO6, RPS14, AP2A1, BCAP31, UGP2, GPM6B, ANXA1, ISYNA1, EHD1, PFN2, CKMT1A, PRDX3, DSP, GLUL, PRPS1, PHB2, SPTBN1, STX1A, PIP5K1C, MAOB, ARPC3, CKAP4, PPP5C, PCYOX1, RPL13, ARRB1, IPO5, GNB2, NDUFB8, PLP1, ANK2, NCAM1, GNB1, CD81, YWHAZ, RPS5, IMMT, SYN2, GJA1, MAP1B, VAT1L, RPS3, AKR7A2, PDHB, MAP2K1, RPLP2, DCTN2, RAP1B, LAP3, PFKP, MDH1, CAPZA2, HSPA9, PPIA, RAC1, JAM3, COX4I1, DPP7, TPI1, RAB6B, GAP43, NCDN, ATP5PB, TXNRD1, GAPDH, TAGLN3, CANX, PRNP, CPNE3, ATXN10, STIP1, ARL6IP1, RALA, PSMB5, EPB41L1, GNB5, PSMD2, SYT1, AP2S1, ATP6V0A1, CKB, EEF1G, MAP6, FASN, ATP6V0D1, SIRT2, ME1, GNAI1, UBB, CNTFR, GET3, SLC25A11, SLC25A22, CYC1, SH3GL2, COX6C, AMPH, RPL27, DNAJC5, PSME1, GPI, RPL24, CNP, ATP6V1G2, NDUFA9, EIF4A2, CRMP1, PHYHIPL, RAB6A, HDHD2, RAB5C, DDAH1, LY6H, KBTBD11, CYFIP2, NDUFA13, PDXK, EPB41L2, AARS1, CS, RHOA, VTA1, NRCAM, RPS6, SYT7, BLMH, DDAH2, RBP1, PDIA3, ATP5F1A, HSPA4L, CORO1C, EEF1A2, ADD2, STRAP, SLC25A12, ATP8A1, SFXN5, CAPNS1, SV2B, GDAP1, EHD3, NPTN, GLUD1, ALCAM, CCT6A, RAB11B, PGM2L1, CISD1, NIPSNAP3A, KCTD12, FDPS, GPD2, HMGB1, COPA, CALB1, SLC25A6, RNH1, PRKCB, VCP, PACS1, MAP1A, UBE2M, RAB18, RPS8, ALDH4A1, KIF5B, VDAC2, HSP90AA1, SLC3A2, FBXO2, ATIC, GLO1, PTMA, RAB5B, ATP6V1D, RPN2, HSPA1B, HRAS, NTM, RAB10, CORO1B, TKT, RAB3C, IDH3A, CADM4, NDUFS3, USP14, KPNB1, EEF2, FCER1G, SYNJ1, PDCD6IP, CYRIA, GPM6A, TUBB, HSPB1, ARF1, CAP1, COPS3, MDH2, PPP2CA, SNAP91, CAPZA1, PTPN11, DNAJC6, CTSD, HSPA6, HSPD1, HIBADH, CAMK2A, SLC1A2, PRDX4, HADHB, SET, CLU, SCAMP5, TUBB2A, ALDH1L1, CCT8, GNA11, RPS3A, PSMB1, ATP6V1A, FLOT1, SSR4, PGAM1, STT3A, GNG2, LANCL1, HSD17B4, TRIM2, TUBA4A, DPYSL4, HADHA, DHRS7, GPHN, IDH1, CAPZB, PFKFB2, PRAF2, RPL23, PGD, DAD1, PYGM, CD99L2, CTNNB1, DPYSL3, ATP5MG, RPS9, A2M, PSMB4, ALDH7A1, GANAB, ATP2B1, CP, ATP1A3, CEND1, RPL6, NDRG2, GOT1, RPL13A, GFAP, SYP, CAMK2B, CRYAB, MSN, NFASC, SOD1, SPTAN1, ERP44, YWHAE, SLC25A1, GDI2, AHNAK, PSMA3, ATP1B1, GNG3, EPB41, DCD, ATP1B2, EHD2, RUVBL1, RTN1, FXYD6, RPL12, HPRT1, PLPP3, LSAMP, HBA1, NSF, PDIA6, AP2M1, CORO1A, SEC22B, ST13, HSD17B12, PAFAH1B3, CAMKV, ARHGAP1, ABAT, PPP3R1, ANXA2, OPA1, PGK1, C4B, PEA15, PHYHIP, CTNNA2, GSTM3, ATP2B3, FN3K, ANP32A, H1-0, SPTBN2, RPL15, TPM3, HSPH1, QDPR, ENO2, PLCD1, NEFM, GSTP1, SLC1A3, AK1, MYO5A, ALDH5A1, NDUFS1, PSAT1, FARSA, CAP2, RAB1B, TUBB4B, CAPN1, CADPS, COPS6, ATP6V1C1, DPYSL5, GNA13, PRKACB, CD200, GLIPR2, PEPD, LDHB, HSPA8, CA2, NCAN, GLG1, ATL1, MAPT, YARS1, PRXL2A, VPS35, PIP4K2B, NEFL, RAB35, ACLY, VAPA, UGGT1, MARCKSL1, SLC4A4, PPP3CA, ATP5F1B, PEBP1, SDHA, DYNLL1, GNAS, RAP1A, PPP3CB, BASP1, SFXN1, NPEPPS, GOT2, CLTC, PSMB2, APOE, TAGLN, SCCPDH, DYNC1H1, PTPA, PIP4K2A, TPT1, STXBP1, PFKL, ALDH2, DCTN1, CYRIB, RPL18A, CBR1, ATP6V1H, RHOB, WARS1, PRDX6, PHGDH, PRKCSH, PRRT2, RAB5A, VAT1, NME1, IDH2, CCT7, TUBB4A, LETM1, RPN1, HSP90AB1, HSP90B1, ATP2A2, VDAC1, PPA1, ATP5PO, GNAI2, SFXN3, ACTN1, ALDH1A1, TSN, HAGH, ACOT7, CCT2, PSMA7, RPL10, COPS4, VIM, HSPA12A, ATP1B3, TPPP, CNDP2, PABPC1, CLTA, PNP, RAB2A, NCS1, ACTN4, ALDOC, LANCL2, ACSL6, AHCY, PALM, NNT, CYB5B, SUCLA2, PRDX2, CACNA2D1, ALDH9A1, PSMA1, MAT2A, PLXNA1, FABP7, SCARB2, ACO2, EZR, XPNPEP1, ATP1A2, RAB14, RPS18, AKR1B1, ACTR3, IGSF8, UBA1, CNTNAP2, MAPRE3, RPL7, RAB4A, CNTN1, SCRN1, TMED10, DDOST, KIF2A, ACTR2, PHB1, CADM2, EPB41L3, HSPA4, PSMA5, H4C1, TUBB3, MAPK1, PFN1, NUTF2, PARK7, FH, PRKAR2B, CAPN2, VAMP2, PPIB, RDX, MYL12A, RTN4, BLVRB, TALDO1, ANXA6, PAFAH1B1, CLIC4, ATP6V1B2, ACADVL, TBC1D24, PGM1, TECR, XRCC6, CFL1, TLN1, YWHAG, ITGB1, RAB21, SLC12A5, PA2G4, NCKAP1, L1CAM, MPZL1, HPCAL1, AKAP12, STOM, PGRMC1, RAN, MTCH2, RAB3A, MYO1C, VDAC3, NQO1, ARPC1A, TCP1, S100A6, PCMT1, AHCYL1, KPLCE, ALDOA, DPYSL2, KRAS, GSTM5, CDC42, RAB8B, VARS1, SNAP25, P4HB, CARS1, APPL1, CCT4, RPL7A, PDCD6, TPM1, AP1B1, GNAO1, STMN1, TUBA1B, ARHGDIA, ACTG1, YWHAH, DDX39B, AP2A2, UBE2N, GNAZ, RDH11, MYH10, PPP1CC, MAOA, VPS29, MGST3, FHL1, GNG5, YWHAQ, NAPG, RAB7A, PRKAR2A, PRKACA, MTPN, OLA1, LGALS1, THY1, MBLAC2, HEPACAM, NDUFB9, PLD3, PREP, DSTN, DNM1L, MARCKS, CDH2, STX1B, ALDH6A1, ACTC1, PLCB1, STX12, NAP1L1, HNRNPK, HK1, UCHL1, SLC25A3, ACAT1, RHEB, RAB1A, MBP, PFKM, CCT3, ANXA5, WDR1, ASAH1, UBE2V2

Column: 40035_2025_519_MOESM2_ESM.xlsx-Supplementary_Table_3-Unnamed_19
Genes (24): PTPA, MAP2K1, CAP1, BIN1, ARPC3, ACSL6, MPI, RPL10A, DLAT, PSAP, FABP3, ANK2, ATP6V1B2, GET3, VPS29, CLU, MARCKS, PDHB, LSS, CTSD, HEXB, GRIA2, TXN, MAPK1

Column: 40035_2025_519_MOESM2_ESM.xlsx-Supplementary_Table_5-Table_S5_GWAS-associated_proteins_differentially_expressed_among_non-demented_controls_CTRL_and_AD_patients
Genes (8): APOE, BIN1, FERMT2, CLU, SORT1, CTSB, EPDR1, SNX1

Column: 40035_2025_519_MOESM2_ESM.xlsx-Supplementary_Table_8-Unnamed_1
Genes (20): ANXA2, TSPAN4, CAV2, TSPAN9, RAB27B, FLOT2, ARF6, TSPAN7, SDCBP, CD63, VPS4A, ANXA5, CAV1, TSG101, FLOT1, CD81, CD9, RAB27A, TSPAN6, ADAM10
